Paper: PMC10676589
Gene lists read by software from the paper's tables and supplementary files (Rummagene). Names were converted to human gene symbols, whatever the organism studied; row order is not kept.

Column: 12864_2023_Article_9816.nxml--Top_Gene
Caption: For this analysis, two independent breast cancer patient expression data sets were collected from GSE**3**  Random forest breast cancer grade prediction accuracy with top important gene information. Pathways with cross-validation accuracy and prediction accuracy greater than 0.65 (all from PFOCR), plus the top ranked results from Reactome and KEGG. The result ranking was determined by min (cross-validation accuracy, prediction accuracy). The “Top Gene” corresponds to the gene with the highest feature importance score in each pathway. The “Ref.” column provides paper and pathway citations for each resultCXCL6GSTM4CASP9CYCSACSM3HEY1WNT11EGFRMAPK9PARP1ZBTB7ACDK1NOTCH2CPEB1HSPD1BAX
Genes (16): ACSM3 BAX CASP9 CDK1 CPEB1 CXCL6 CYCS EGFR GSTM4 HEY1 HSPD1 MAPK9 NOTCH2 PARP1 WNT11 ZBTB7A

Column: 12864_2023_9816_MOESM3_ESM.csv--Unnamed_2
Caption: For this analysis, two independent breast cancer patient expression data sets were collected from GSE**3**  Additional file 3: Table S3. Random forest breast cancer grade prediction accuracy. All results with prediction accuracy and cross-validation accuracy larger than 0.55 and min gene importance larger than 0.1. The result ranking was determined by min(cross-validation accuracy, prediction accuracy). The “Top Gene” corresponds to the gene with the highest feature importance score in each pathway
Genes (184): ACO1 ACSM3 ACTA2 ADAMTS6 ADCY2 ADH1A ADIPOR1 ADO AIMP1 APAF1 APOE ARHGAP24 ATP2A2 AXIN1 BAX BID BIRC3 BMAL1 BMP2 BMP6 BUB1 CASP3 CASP9 CBX1 CBX3 CCL16 CCNA2 CCT3 CD3D CDC14B CDC42 CDH1 CDK1 CDKN2A CENPA CKS2 CLIC5 CLTC CPEB1 CREB1 CSF1 CTNND1 CXCL10 CXCL6 CYCS CYP2C9 CYP46A1 DBN1 DDR2 DHCR24 EGFR EGR1 EPRS1 ERN1 ETV5 EZH2 F12 FADS1 FANCF FGF18 FOS FOSB GCH1 GDPD5 GLS GLYAT GNAL GNAT2 GPD1L GREB1 GRK6 GRM7 GSN GSTM4 HBEGF HDAC3 HEY1 HMOX1 HOXD10 HSP90AA1 HSP90AB1 HSPA4 HSPD1 HTRA1 ID4 IFNA2 IGF1 IGF1R IL1B IL2RG IMPG2 IRF1 ITGB1 JPT1 JUN KDM5D KRT20 LAMP3 LTB4R2 MAP3K8 MAPK1 MAPK11 MAPK9 MAX MCC MST1 MTDH MYOZ3 NANOG NAT2 NEDD4L NFKB2 NFYC NOTCH2 NR3C2 NR5A2 NRP2 ODF2 OPN3 OS9 PARP1 PBX2 PC PDE1C PDGFRB PFKM PGR PI3 PIK3CD PLA2G1B PLCB1 PLCD1 PLP2 PPA1 PPP1R3C PPP3CA PRKAA1 PRKACB PRKCB PRKDC PRMT1 PRPS2 PSMD9 PTEN PTGIS PTGS2 RAB7A RABL3 RAC2 RHEB RNF8 RPS6KA2 RPS6KB1 RUNX1T1 RXRB SAG SET SGCG SH3BP2 SIRT4 SLC19A1 SMARCA4 SNCA SRSF1 STAT1 TFAP2C TG TGFA THRA TNFRSF10B TNFSF11 TRAP1 TRIM2 UCHL5 UQCRB USP14 UST VDAC1 VEGFD WARS1 WDTC1 WNT11 ZBTB7A ZNF75D
